Source: Rummagene, which extracts columns of genes from supplementary tables. Genes are given as human symbols even where the study used another organism, and not in the table's order.

Genes (74): ABCA12 ABCD3 ACTA2 ACTR10 ADAMTSL4 ANP32B AP4S1 ARMCX1 ASTN2 ATP6V0D2 BLNK CD44 CEACAM1 CES4A COL4A3 CYBB CYFIP2 DAPK1 DGKA DMBT1 DNAI3 DZIP1 EGR1 EIF4EBP1 ENPP5 ERCC8 ESRP2 FAM171B FAS FGFR2 FGR FNBP1 FNDC4 FYB1 GAP43 GRTP1 HSPA14 IL17RB KLK7 LYNX1 MAG MAPK1 MAPK10 MATN2 MCF2L MYO6 NADSYN1 NECAB1 NOTCH3 PCGF5 PCYOX1L POFUT3 PRDM5 PROS1 PTK7 RALGPS2 RASSF4 RGS17 RRM2B SCEL SCRIB SEMA3B SEPTIN6 SGK2 SLC4A4 SULT2B1 TCEA3 TMEM44 TRAF5 TRMT2B TTC22 VTCN1 XDH ZFAND1
Column: onc2011493x3.xls-NMuMG_PNT2_overlap_p_0_01-Supplementay_Table_2
Caption: Click here for additional data file

Paper: PMC3391666
